Gene lists read by software from the paper's tables and supplementary files (Rummagene). Names were converted to human gene symbols, whatever the organism studied; row order is not kept.

Genes (7): CD14, CX3CR1, FCGR3B, CCR7, CD8A, CD4, NCAM1
Column: pnas.2605209123.sapp.pdf-0-Unnamed_0

Paper: PMC13715762
